Paper: PMC12721125 (part 67 of 164)
Source: Rummagene, which extracts columns of genes from supplementary tables. Genes are given as human symbols even where the study used another organism, and not in the table's order.

Column: peerj-13-20467-s006.xlsx-c5_go_v2023_2_Hs_symbols-Unnamed_175
Genes (965): CCNO, NOS2, TGFB1, HEG1, P2RY6, TAS1R2, HMOX1, CHRNA3, COL9A1, IFNA2, PPP2R1A, HMGB2, TDRD6, SRC, EMG1, OSBPL1A, CIDEA, CBX6, RAP2A, PLA2G1B, BMAL1, CEP76, OR2AT4, PDS5B, ATP6V0E2, F2RL1, LAMB1, TM4SF4, TWIST1, CDK5RAP2, SIX4, INHBA, MID1IP1, FIGN, LPAR2, FPR1, SASS6, PABIR1, SEPTIN9, SRGN, KMT5B, STK33, TTI1, TRIM71, E4F1, RAP2C, GCN1, PPM1E, EEF1AKMT3, SMARCE1, IL1B, OPTC, CLIC6, CLASP1, MEF2C, FHL1, CEP192, EGR1, FZD5, DYNLT2B, GPLD1, NCK1, RGS7, FCGR2B, KARS1, SLC10A4, MLKL, RASSF10, CPLX3, GRIK5, WT1, RAD51C, CCR7, ERN1, TTN, HPCA, PNO1, WDR77, ZNF207, EYS, PLIN2, PHB1, CRTC1, APOA1, SEMA3B, CXCR4, HLA-DPA1, WDR73, SEMA4D, GPR55, CD55, WDR47, CASP6, PSMD10, CHD1L, IL23R, DBNDD2, TCAF2, GAS7, DUSP18, NRDC, IMMT, TBC1D10C, MYO1C, DHDDS, LCT, POLR2A, SPN, CAB39, IAPP, RBPJ, CLDN3, DUS3L, CCNF, ATXN2, EIPR1, DLG1, SMURF1, ZDHHC3, PPP2CA, KDM2B, H1-6, IL23A, BCL2L11, NLK, DAG1, HMGCS2, PML, CDC14B, SLC36A3, FCN3, TPPP2, CHIT1, NPR2, CHKA, MIEF1, RACK1, MYH10, CASQ2, BTBD3, KYAT3, RIPK1, PCK1, MAP2K3, PHB2, SNAPIN, CSF2, PCDH17, EFEMP1, LETM1, KCNJ2, SPAG9, GLUL, H1-2, TNNI3, STAT2, BNIP3, CFAP410, GHRL, EP300, INPP4A, CDH3, LGALSL, FOXN1, HRAS, RIPOR2, SMAD4, VWC2L, SHH, NAA80, PRKAA2, CALB1, F8A1, DYNC2H1, TNS1, CEPT1, NEK6, RAC2, OBSL1, EMILIN1, ARL15, ITPKA, GATA2, GNA15, FZD2, MTLN, STOML2, POLDIP2, BARD1, CD22, LMAN2L, CGA, DLG4, PCMT1, DDX5, PPM1N, NCKAP1L, STXBP4, BMP7, OR2T1, CD40, VEGFB, OSBPL8, CD14, PPP1R12B, FOLR1, SLC3A2, PGLYRP4, GATA6, WIPI2, PFKFB2, ZBTB1, NSD2, NR3C1, F11R, CCDC124, MRPL44, SETSIP, LEP, TMOD4, MAP2K6, INPP5F, WDR62, DLGAP3, SOCS6, DDX52, CCL20, RICTOR, CHRNA10, GLYAT, HOMER2, USP8, TAPBP, BAD, FHIT, DPYSL3, GTPBP4, PCDH8, OR11H6, LGALS9, PRKN, XRCC6, B4GALNT2, DGKI, MED1, ATRAID, HS3ST2, ITGB1, EOMES, IL36B, ZMPSTE24, CENPX, CACNA2D1, HUS1, SLC22A3, IL5, SERGEF, IGF1, CSPG4, GRIN2C, HIP1R, MTMR2, KCNA3, IL22RA2, KLHL25, SEMA3G, PBX1, GSDME, CDA, VPS72, SRD5A1, INSIG1, CELSR2, CTHRC1, CTTN, IL2, TRIP13, NUP205, DCAF12, PIK3CA, UNG, PLEKHA1, SEMA3F, ITM2C, TLR4, RASGRP2, PKD2L1, ITIH4, SERPINE1, HOXA2, KDELR2, C4A, BRSK1, SFXN3, ETF1, PPP3CA, PPP3CB, KRT20, DPY30, USP49, YBX3, SOX6, LCP1, NQO1, SIGLEC14, GEN1, LEFTY2, PHF20, DTYMK, ZFPM2, SRF, HPSE, KRTAP7-1, CLOCK, GDF7, HDGFL2, SETD2, JAG2, SLC35A3, SLC6A9, RPS7, HTT, TMTC4, PDE6C, MEIOB, LILRB2, CTSG, STX19, NODAL, EIF4G3, DEPTOR, CALCB, WFIKKN1, SHROOM2, MAPT, SLC9A1, POLE4, NIPBL, DNAJC15, PTK2B, HEPACAM2, GARIN2, HMGA2, LRRC7, CDK20, NCKAP1, BEX3, CCBE1, CDK2, NFKBIL1, CEP55, TDRD12, COL2A1, PIK3R1, SOCS5, CTNNA2, CACNB3, PLXNA3, TPMT, SLC38A1, ERO1A, CHRNA6, DAZ2, CDH1, CNOT6, GCK, RGPD2, RAB11FIP2, VASP, TAC4, SPMIP6, KDM8, DLG3, PPP1R9B, TADA3, FAM220A, NFKB1, JPH2, DDIT4, CLEC4G, PDE6A, WNT3, WTAP, PLA2G4D, MYC, PTPN6, WNK2, IL1A, XBP1, C2CD3, HHLA2, NRG3, FYN, CRY1, PLK1, CCP110, PRKG1, EFNB1, SDR16C5, GABRA6, SLC45A3, F3, THY1, ELANE, CTSL, EDN2, CECR2, CLN3, FGB, SLN, CENPT, GNAI2, GOLGA8Q, NOTCH1, F2RL3, HDAC1, CD70, FGF8, COL4A4, CYP2C18, PDGFB, CALY, MOAP1, CRTAM, KCNJ14, FARP1, KLHL40, SRRM2, REM1, BCL7C, ITGA8, SYN3, PIK3C3, SIPA1, FADD, CACNA1C, RMI1, GRIK4, CLEC4M, MAPKAPK5, PARP3, CHMP2B, THOP1, DNAJC27, PAX6, SCN8A, KLF15, MDK, USH1C, PPP1R15A, C2CD5, PRKCE, NECAB2, CAPG, S1PR2, DNAJB2, PTPRO, PIBF1, GPR162, PRSS57, STAT4, YEATS4, RASGRF2, RAB27A, PIGL, WDR35, NF1, WNK1, MMP2, HCFC1, PPP1R3G, CTCF, CNTNAP1, NTRK1, TRPM5, KLRK1, EXOC5, FCSK, GABARAPL1, CITED1, CENPH, GJA3, OXTR, CUX2, CNEP1R1, SCN11A, TLR6, RILPL2, SULF1, PSEN1, VIRMA, TNFSF13, DUSP26, UBQLN3, FGA, SYT10, HNRNPA2B1, NAB2, MC2R, KLHL12, GPR15, SESN3, PITX2, CTNNBIP1, WHR1, CTU2, VAC14, SIRT3, FSCN1, CD40LG, MYADM, FCHSD1, EFNB2, PPIC, DISC1, RBP4, SEMA5A, IRAK2, RRS1, CLN8, LCE1D, SSH2, RAB11A, CMA1, KCNMB2, HSPB1, LRRK2, ALDH6A1, DRD4, SLC39A5, WFDC12, IRX6, KRT71, GFPT1, RAB27B, CYP11B1, STX11, HOXA9, EPAS1, CACNG3, DAND5, LEPROTL1, EPPIN, RPS6KA4, SMR3A, QDPR, SERPINB8, GBA1, PHEX, ZNRF3, ITGB2, CACNA1S, PPP6C, PRDX6, PKP2, DUSP3, PPP5C, DROSHA, CUL3, SLC5A8, TRA2B, CDON, EGFR, FZD6, SBNO2, STAC2, WDFY4, RNASE2, DEFB114, SCN9A, DYNC1LI1, EMD, AUH, C4B, CYTH4, LGALS3, PROCR, GLMP, NDRG4, TCL1A, HAAO, PID1, HLA-E, PDK4, NKD1, E2F4, TRIP4, SALL1, NFAT5, ETV5, PARD3, NKX2-5, DCAF16, CHORDC1, TOMM70, DKK1, NKX6-1, NDC80, PLEKHJ1, IL6, NOCT, KIF19, RASGEF1B, CCL21, ZFP36L1, RNF113A, TRIB1, TSPO, PER2, SREBF1, RAB33B, LIF, RPS29, TRMT10C, FLOT2, DBH, FZD3, GSK3B, RUNX2, SEC11C, MAVS, PRKCH, SPEM3, PRKAG2, TARBP2, IRAK3, CLEC5A, EXT2, DLX5, KCNJ11, CARTPT, MAPKAPK2, PDSS2, SHLD1, TPD52L1, DMTF1, NPY5R, SLC9B2, TRIM22, PABPC1, SYT6, ELOVL1, TTC21B, SYCE1, SMARCC1, CREB3L4, LAD1, SMAD2, ENPP1, CSNK2A2, NFKBIZ, MEOX2, PIK3C2G, FEM1C, ORAI2, CCDC120, SLC3A1, TUBB8B, CD84, PARP8, PIK3CB, TLN1, KIF5C, EPB41L5, SLC5A6, EMC1, SIGLEC10, OR2F1, C5AR2, CRYBA1, CAMKK1, WRN, TRPV2, CELSR1, IL18BP, HLA-C, EEF1A2, GABRA5, IFIH1, PDGFRB, HYAL2, HOXB3, RGS2, MUSK, CCR3, RHOC, ISLR2, HLA-DQB2, KCNMA1, CD300A, SOX9, NCSTN, RPS3A, RPP21, STX3, METTL14, CLCN4, STAT5B, HSD17B4, TRERF1, SDCCAG8, CD244, CYP11A1, CAMSAP1, NAGLU, UCN, GOLGB1, FOXD4L5, CREM, EDEM3, ATP13A3, P2RY1, CFAP47, PRDM9, TRNT1, SMAD5, GABRR3, PRKCA, S1PR1, GCLC, SIRT7, FRMPD4, SNCG, GPAM, PPARA, GABARAP, CCL11, IL15, OLIG3, VAT1, SHISA8, NDUFB2, CXCL12, TLR2, ITGAV, NUP160, CLCN2, SLAMF1, VPS39, CTNNA1, PTPRN2, RET, MYLIP, USP18, MBL2, METTL18, IFNE, TNF, LPIN1, WNT2, WNT5A, THBS1, GSK3A, CLEC12B, F2R, L3MBTL3, DDX6, KYNU, CPM, CHD8, RNF41, TBX5, HRG, NR1H2, TK1, PRDX2, EPHA3, SNX6, TENT5D, GRIK2, TOMM20L, DYNAP, FOXP3, M6PR, POMT1, SNCA, MSX2, FOXG1, ATP5F1B, VPS54, CD302, COL11A1, SMAD3, EDNRB, RAB35, SETX, RHEB, LARGE1, RPTOR, F2RL2, CASQ1, ZNF16, SGTA, EML3, PRICKLE1, ITPRID2, CCNJ, FAH, EID2B, MEIOSIN, AWAT2, THOC3, DCP1A, UQCRQ, CLEC7A, GATA1, LRRC19, CCL7, B4GALNT1, PIK3C2B, LIMK1, FCGR1A, NUTF2, RPL38, MTA1, MAP2, CORIN, CUL4A, GRM6, CTNNB1, CCDC80, SLC2A10, CRIPTO, IL12RB1, ZNF385A, MAML1, TPH2, CAV3, KEL, HADHA, TP53, LRRK1, CLDN4, GINS4, RBM22, NOD2, FGFR3, CRLF1, USP7, NDP, RDH5, LAMA5, HLA-DRA, ATP5PD, SLC8A3, SOX10, KLRC2, DIXDC1, BUB1B, THG1L, JUN, ITGB3, SIRT1, TACR3, RHOD, FECH, MYF6, GDNF, FBH1, NCBP2, FAM168A, BNIP3L, NCK2, NUMB, SPAST, GBA2, EID3, SMPDL3A, CPEB2, TFRC, DUS1L, MTOR, RPP25, HFE, MADD, COBL, MT-ND1, CAPN3, DCDC2, CHIA, XPR1, MAS1, EPHA7, TRAP1, CCL5, PRKCI, RTEL1, LSM3, KCNE5, CCL3, STON1, SLIT1, CHP1, RUNX1, PROX1, CHL1, BCL6, HNRNPD, GRID2IP, WNT1, YIPF2, COX7A1, CAMK2D, IGFBP1, CEACAM1, IL1RAPL1, LCMT1, IFNA14, PNLIP, ZEB1, SORBS1, CSNK1D, YAP1, IL4, MCU, CKAP2, LACRT, KCNQ1, CDK5RAP1, CMPK1, SPRED1, MEGF8, STX17, CRTAC1, DTX1, TBX19, MAPK14, EIF4E, PRAM1, STK26, FABP9, ATPAF2, GLRA2, YWHAE, FGF23, MAP2K4, GPR161, EPS8L2, CACNG7, TFB1M, VEGFA, GTF2B, SNX2, MRC1, CCDC85B, CNTN2, CDH5, CAMK2A, FUT5, SLC2A8, TRPV4, BMP4, HLTF, TNFRSF11A, PLSCR1, KCND1, PFKM, GADD45A, SLC39A10, NUP43, MACF1, TPR, SOD1, IL33, SANBR

Column: peerj-13-20467-s006.xlsx-c5_go_v2023_2_Hs_symbols-Unnamed_176
Genes (931): ISL1, RPS4X, PLK2, CNOT6L, PABIR2, GATA3, RPS6KB1, HLA-DPB1, PLAAT4, ZMYND11, CALM1, EARS2, CHRNA2, STX1A, IL33R, SNAI1, SPI1, P2RY4, GRIN2D, EIPR1, LEP, CCNO, CCDC22, MYO1A, SNCG, CCL4, CHMP3, OR11H7, PLVAP, MBTPS1, BCL2L2, NFE2L2, EZR, EPHA1, NXT1, FZD3, SCN1A, CEP85, DBNL, NF1, PCDH18, SLC9B2, PECAM1, PEX14, CD58, FUZ, TMEM204, ATP6V1A, SNX5, DICER1, SRSF1, BAX, PRRC2C, ATP13A4, PRKACA, CAMKK2, FOXO3, GLYAT, OR2F2, LARP1, INSR, JPH3, H1-3, NPPC, GRP, CAMSAP2, COMP, CDC37L1, RPS6KA2, NOP53, FKBP4, MERTK, TNF, LILRB3, CTNNB1, KMT5C, PRR19, STAT3, SEMA3G, CDK5RAP3, MAP3K5, PAX2, TRMT10B, MED1, RPTOR, RTF2, PREB, MYCBP2, HSPA1A, HRC, CRLF3, CYFIP1, NEDD4, RNASEH1, CASP7, BTG2, CELA1, CEBPA, GLRA3, TMSB10, SNAPIN, PAH, LIMA1, FCGR2B, SEMA4A, DCAF12L1, DLG1, SLC38A2, HNRNPA3, BIN1, SUV39H1, ZFYVE1, ATP5PF, GPR68, PLIN3, GBP1, RGPD3, NAV2, TRAPPC12, HPN, PCID2, CXCL9, DDX53, GABRE, FRRS1L, IL20, SETD3, NEK7, TCIRG1, SH3RF1, MYD88, GNB5, LSM4, PDGFC, DCTN2, CFLAR, SORL1, CSF1, CFAP418, ZBTB20, CPAP, CRY2, TMEM230, SNRNP70, P2RX4, HS3ST3A1, PNKP, SORBS1, PRAM1, TK2, CHN1, STAC3, OR2T10, SEMA3C, AZGP1, CA4, IRAK4, BAG3, CDK1, XPA, RBM14, YWHAG, F2, SLC36A4, FOXA1, EPS8L3, GNAI1, RNF114, CCL24, IL4, TBX6, HLA-F, TBX20, TNFRSF11B, E2F1, MEF2D, LTF, SERPINE2, HACD1, IL6, FOXI1, PIK3R6, C6orf89, SUCLA2, GRIK5, MYH9, PDPK1, VEGFC, FAM149B1, RCN3, ZBED2, ECSIT, FCHSD2, PLXNA4, SLC9A1, IL23R, RAB28, GJA1, CEP20, FOXC1, HMGB1, CD151, SERPINB9, ONECUT1, EFS, SBDS, KCNJ15, PGAM4, CUL4A, IFITM1, CETN2, SOD1, COL4A3, LAPTM5, LACTB, FASTK, DNAJB6, FUT6, RASGEF1C, SLC17A8, CBX7, LSM10, STMN1, MISP, APOA2, TFB2M, FZD7, FDPS, TRIM25, VPS41, RACGAP1, CSF2RB, TRIP12, LIN28A, WNT10B, CAPN10, HLA-DMA, CNGA1, CCSAP, FER, EPAS1, DCP1A, PIDD1, HSF1, CST3, SSH3, SORBS2, PIK3C3, DNM2, NAIP, TPO, ENPEP, PDZD7, PPARG, TNNI3K, GRIN1, IL6ST, DPYD, RFLNB, ZNF143, CTTNBP2, DUSP19, EFNA1, KYNU, SLC10A5, FHL1, FOXD4L6, BNIP3L, MESP1, CLK3, HHLA2, LMBRD1, DUSP11, BMP6, NECAB2, NKX6-1, WFDC13, THRAP3, C8A, GRIK1, PIK3R4, TRAF2, NLGN2, SNPH, MACROH2A1, KLHL13, SMAD1, CPLX4, COL11A1, GABRA1, KDELR3, GNA12, NR1H3, KDR, RALBP1, TP53, CCDC88B, TSPYL5, RPP25, NCBP2L, LMAN1, COL11A2, PIK3C2G, IGF2, MDK, LCE1E, GNA11, JUP, CITED2, CCN2, MAP4, HMGA1, GJB2, HASPIN, SP1, KHNYN, UTRN, TSSK4, IL2RA, NUP210, CMAS, NR4A2, ITPR1, ITGA2, SPAG17, SIGLEC16, KCNF1, INIP, NDRG4, F2RL2, SGSM3, SOCS1, RIPOR2, CLEC1B, PHF23, IRAK3, FGF10, GABARAPL2, KRTAP8-1, SYT7, CLASP2, NDUFB3, HSD17B4, WDR4, CD74, CXXC5, FGF9, SHLD2, FAM3B, SOX9, SLC41A1, NKX2-1, RAB34, PIK3CD, POMT2, TNS2, CCL11, CTSS, ULK1, TWF1, SMPDL3B, DLG5, RHOT1, CKAP2L, SCMH1, CTSH, LGMN, KCNC1, TDRD9, OSBPL11, SMR3B, FGA, TMSB4X, WNT7A, PTN, SLC1A1, KLRC4-KLRK1, MAPKAPK3, PLCE1, GCNT1, NRP1, CNTNAP2, SEC22B, CACNG4, FASLG, CD96, FCRL6, SLC35A4, TGFB1, CD40, POP4, EMILIN1, YPEL5, USP27X, SLC39A6, MEIOC, HRH1, CIT, FGB, CA2, CTLA4, ITPKB, WNT4, SIRPA, TMEM182, ELAPOR1, NODAL, DUS2, HIF1A, KCNMB1, FZD5, CASK, TBXA2R, PNPLA8, ETV6, RUVBL1, IL1RN, CENPU, THOC5, CYP1B1, CASQ2, PSEN1, F8A2, RNASET2, OSBPL2, LRP1, PRTN3, PROX1, FAM162A, JMY, TSHR, CDC25A, PDLIM5, LCTL, RYK, NPAS4, HLA-DRB1, CCDC62, BOK, IFNB1, FGFR2, N4BP1, PIGM, S100A6, WFIKKN2, ERN2, TRIB3, NREP, HECW1, PKLR, RAD51D, NDUFC2, DMAP1, DCAF17, TMEM87A, CLCN5, COX7A2, DLL1, MSH2, CRTC3, CACNA2D2, SAT1, IL33, CACNA1E, CASR, PFKL, STON2, BMPER, ELOVL2, F2RL1, XBP1, PIKFYVE, CFAP54, FAM13A, STX4, CHD2, TNFSF4, IFI16, PIBF1, H1-7, TTI1, WNT5A, EEF2KMT, GABARAPL1, SYNDIG1, INSIG1, NFATC2, YWHAE, SFPQ, IL1A, FBXO45, INPP5K, GIGYF2, B4GALT1, IGFBP3, STK39, TPR, EMILIN2, DZIP1, SYCE3, MTCL2, CALB2, EIF4G2, LAMB1, EHD1, PCBP2, HMMR, DBN1, FRS2, F7, RPL39, CEACAM21, VCAN, WDTC1, NFKBIZ, EEF1B2, DDX10, PPP2R1A, XCL1, SNCA, SRF, MT-ND2, CIDEB, SHROOM3, SIPA1L1, ENDOG, GEMIN5, CELSR3, BRSK2, RNF207, GPR15LG, PPP2R5A, POLG, TPRA1, HOXB1, PTCH1, IL34, MAML2, RHOA, ATPSCKMT, SLITRK1, KDELR1, RBX1, MAP4K4, CMPK2, MGRN1, SMARCA4, LPIN2, GAS6, PABPC4, GREM1, UPB1, CLRN1, IL27, IGF1R, ARL16, HADHB, EPHB2, VIL1, TACR1, IFNA16, PLA2G7, SEMA4F, EEF1A2, LTA, DAZ3, TLX2, RPP30, RSRP1, MTNR1B, RAB31, RDH8, FLT1, STYXL1, PRKD1, ERP29, DRD5, DEK, AXL, MEN1, MFSD2A, KDM3A, FMR1, POLR2B, CRLF2, DLC1, HOOK1, HRK, PIK3AP1, SFRP1, VAMP3, GZMB, DSCAM, RAC1, METTL3, VASH2, ALDH8A1, LIF, SHISA9, C4BPA, H1-8, MAP2K4, TRAPPC9, KEL, KIF1A, NOS2, GOLGA8R, PARP2, DNM1L, PTEN, PTPRO, NUMBL, DCAF5, SAA1, CA11, HNF4A, OSR1, CCDC154, INSIG2, PRDX4, MMAA, SMCHD1, PARP9, GFPT2, CRX, EIF4E1B, F2RL3, INHA, EFEMP2, EFNB2, LRP2, RUNX3, TAF7, CCL19, TRPT1, STAT5A, RPS6KA5, TAS2R13, NUPR1, NKD2, ZMYND8, B3GALNT1, CLU, HLA-A, UBQLN4, XK, CDC14C, NUP50, VTI1A, STAT6, GDI1, CARNMT1, TIFA, C5AR1, PROS1, SNX7, CALCA, GOLIM4, IFNG, CPN1, CACNA1C, NONO, PREPL, ITGB4, PRNP, IFT56, GAS2L2, GCLM, USH1G, NUDT2, NDE1, DCTN1, DDX60, CLVS1, GCGR, SLX1A, B4GALNT2, HRG, FOXN3, YY1, FANCB, MVB12A, EMC10, CCL8, MAG, PPP3CA, DUT, KCNJ4, LAMB2, CSN2, MEOX2, LHCGR, SIRT4, PNPLA2, MTMR9, CAPRIN2, PFKFB3, EPHA8, CLEC14A, SLC32A1, YTHDC1, NUP37, SPHK1, FCGR3A, RIDA, C9orf78, CLEC5A, CNIH1, FPR2, FBXO4, CAMK2A, CSF1R, USP5, CYP11B2, CHRNA1, ELN, CHMP1A, LTK, GBA3, LMNA, GOLGA2, GSN, WNK3, PPP3CB, NCKAP1L, GPAT4, PPARD, ECT2, HLA-DRA, TUBG1, ST14, CDKN1C, SELENON, CGB3, CACNB4, DNLZ, CCNP, PTK2B, AVP, DLGAP4, CYP2C19, DGKZ, MET, VPS54, PEMT, BCLAF1, CUL4B, P3R3URF, DHFR, DEFB115, EP300, CD320, GRIK3, SCN9A, NCF1, MTOR, SSH1, DGKK, TESK1, SRC, SRI, NR4A3, CTNS, CLSTN3, SRD5A2, EPGN, CBFB, DLG4, BMP1, PHF10, EHMT1, SYT11, CREB5, TNFRSF14, MAPRE2, CHUK, ATP5IF1, PATJ, TYROBP, SLC3A2, KLHL31, GABBR1, CLEC6A, OTX2, WWP2, ZMPSTE24, HDGFL2, MYOM1, RNASEL, PLA2G4E, JUNB, RBM23, STX19, SHPRH, MYC, CTF1, COL4A5, ECE1, CCT8L2, RGN, MRTO4, GGA1, CPEB3, HELLS, KLHL41, NCCRP1, CNNM2, MBTPS2, HOXA10, ID2, RELA, EXOSC2, ZCWPW1, PENK, GPR173, WRAP53, PPP1R15B, ITPKA, METTL25B, DUSP29, RAC3, PRDX3, TTI2, DAPK1, SIRT2, UCHL1, PPID, MTMR4, CACNG8, OTUD7B, NFRKB, MYH11, NOTCH2, RUNX1, MC3R, SPINK1, COLEC10, WNT1, SLC22A6, GADD45B, RTRAF, TLL1, NCK2, WDR43, CHRNA7, SETX, LALBA, WASF1, RNF41, OR2B11, CD2AP, GBA2, PNPT1, CCL21, IST1, CLEC12B, GPR17, CORO1A, F12, IL15, SYCE1L, LDHC, LDAH, ECD, CD300A, PPM1F, TLR3, PSME3, POSTN, EDN3, DSP, KRT72, SIX2, MTCL1, MMP12, ENPP1, PRKCI, SLC11A1, PRDX2, TNFSF11, LACRT, TAF10, HSPG2, KIFAP3, KCND2, GTF2H1, PLSCR3, RRM1, CD46, TYMP, PPP1CA, S1PR3, PDE6B, GSK3B, KCNJ8, SMTNL1, CYP11B1, CLDN3, PLOD3, CTPS1, PTPRC, NVL, SETDB1, CELSR2, PRR5, TMIGD2, RASGRP1, SFXN4, EXOSC10, TRMT11, DNMT1, TREM2, MYB, TDRD7, HYAL1, ZNF385B, DCN, CCNJL, SLC6A1, GABRD, CHD9, LGR4, TENM1, CAMK2G, TCAP, PIK3CG, KCNMB3, SCAPER, CDK5, BUD31, SUMO1

Column: peerj-13-20467-s006.xlsx-c5_go_v2023_2_Hs_symbols-Unnamed_177
Genes (939): RGCC, APOA4, KANK1, SMAD7, PPP1CB, MAPKAP1, CCNK, PFKFB4, C8B, COL16A1, PLN, EPG5, SOBP, FOXP1, CEBPA, CD59, FGF20, CRYM, BCL3, EMD, SPINK1, CAP1, SNX9, SORBS1, PSMA2, CSF1, KLK1, MAPKAPK5, MECP2, NRBP2, NEDD9, DDIT3, FCN1, CLCA2, ZFPM2, CCNT1, SUGP1, TYW2, PGK2, FLVCR1, P2RX7, PSMA8, ELOVL3, PRKACA, LHCGR, UPP1, GPR21, LIME1, CNNM4, PRKCB, MCF2L, CFAP43, PNPLA3, SEMA3D, SH3YL1, EDN1, EPHA3, ITPKC, RPS6KB1, STAT1, JPH4, PMVK, IL23A, MAPK1, SYT8, CHRNA9, TPM1, RUVBL1, ELOB, PRXL2A, ZFP36, ZFYVE26, CDK5R1, DGKQ, CHTF18, SCN1B, RNF213, IFI16, HOXA11, SIRT3, EHD4, FABP5, PROZ, HYAL2, OR11L1, FPR3, EIF3A, GRIN2A, ENG, PRKN, NRXN1, ELAVL1, TNF, NDNF, KIF1B, CHRNB2, HESX1, SLC6A13, CA2, FGFR2, SOCS5, LYN, F2RL3, INHBA, RPP38, TP53BP1, CCL5, FOXE1, FBXW8, SRF, EHMT1, ATXN3, PRODH, NR1H4, PLXNC1, REEP6, CTSH, NCAPH2, CEBPB, IL4I1, GPS2, IFNL3, SNX8, CENPV, PDE6C, NEFH, TYR, SAT2, DHFR, CLIC4, ITM2A, SLC35A5, RUFY3, FOXL2, SIPA1L2, CLEC6A, BIRC2, KCP, DRD1, CCN1, CHD5, TSPO, USP50, KCNMB4, SRPX2, BBC3, SLC25A27, P2RX4, EXOSC2, WDR6, NPR2, SMARCA4, CYFIP2, LSM11, PABPN1L, LRP5, BAG4, SAMD10, SIRPA, SELENOK, CD79A, CHD3, IL1B, NR4A3, OSR2, SETDB2, SFXN5, ZBTB20, SATB2, GLRB, DMTN, CD28, CTPS2, ZER1, EFCAB9, CBLN1, WNT3, BDKRB2, NDFIP1, RPS3, TLR4, CNP, TRIM22, RNF115, IFT70A, GHRL, PTH, MORC3, VAMP8, EEF1A1, EPB41L3, PAX6, CNIH2, CDK6, TDRKH, SDHAF3, NDUFB4, LBP, CX3CL1, SEMA4A, INAVA, PAICS, MTERF4, DHX9, PRAM1, SYK, CALCB, RPS4Y1, DNMT3A, DUSP3, CHRNA7, NUP43, HOXB2, CEP250, PPP3CA, CAMSAP3, SYCE2, ENSA, GPR171, DPEP1, NUCLEOLIN, ENDOU, FGF10, GRIK2, SLX1B, DSCAM, CIRBP, TBX6, CD33, PPIE, CLN5, GBE1, ETV7, HSD11B2, GDPD2, CAV1, GSTM2, SNW1, NLK, GOT2, PIK3CA, NCSTN, VCP, DAB2, DIPK2A, RPP30, EGF, FAM161A, HLA-DMB, EGR2, HLA-DRB3, OOEP, WNT1, FCER1G, SOS1, STAU2, ROR2, HAVCR1, RBPMS, CD177, SNAI2, STX1A, OR2Y1, STMN3, WNT3A, RTKN2, USP44, SKI, ZNHIT1, RASSF2, TREM2, PPP3CB, PLPP3, BAK1, SPINT2, FZD7, NGF, GRIN3A, RYR1, SNTA1, ENPP3, SPHK2, CCL11, EFNA1, FYN, SLC43A1, P2RY6, GP1BA, RECK, KRT73, EFL1, POP5, SHB, ATP6V1B1, OR2B2, WDR93, SOX17, PREX1, NXN, CEP97, TNFSF11, SLC4A2, TF, GZMB, PIGN, PLA2G3, OR2G2, NDEL1, OSBPL3, LNPEP, HTR2B, FAS, DCX, FAM3C, FBXO5, IKBKB, PLA2G2A, GAL, TGS1, SCNN1A, HLA-DPB1, CACNA1D, SPHK1, MTOR, VNN1, NDE1, CREBBP, NPC1, TNR, MSH6, SYT12, HAUS1, PNPT1, VEGFD, MTDH, EYA1, PDGFRA, ZNF675, GJA10, MIS12, CHRNA3, RUVBL2, PTN, ROCK1, IFITM2, SEMA4B, PIKFYVE, COPS5, WDR47, NF2, LARS1, NDST1, PIK3CG, NHEJ1, SCARB1, EPHA1, ZC3H12A, THOC6, HERPUD1, KLHL40, WNT7A, F13A1, CALCA, MED20, LTK, SMPD3, DDIT4, SLC10A6, PGAP4, SLAMF8, CLEC17A, SNX18, USP29, GOLGA8S, PPFIA1, ECE2, CLEC4E, CUL3, MFHAS1, CTNNA1, STMN1, EMC2, DCAF4, CUBN, DEFB116, MT-ND3, SIGLEC5, COL4A6, CLCN6, EPHB1, SENP6, INS, IGFBP4, RYR2, DHX37, KNL1, HMGB1, CCL26, B3GALT1, SPATA13, KDELR2, MYRIP, E2F2, B4GALNT3, SLITRK2, SIAH2, EDNRA, ATP6AP1, GPD1, KCND3, CAPN3, DMD, HNF4G, CDY1, JARID2, TFAP4, CKAP5, PEX19, LASP1, CYB561, SRD5A3, FER, CCNP, PTBP3, RAC3, TNNT1, TUBG2, SIRT5, CSF1R, CUL7, IFNGR1, GCNT2, KEAP1, GREM2, METTL5, TGFB1, SPA17, LRP2, CDKN1A, CYRIB, ONECUT2, OSBPL1A, AZU1, ERRFI1, KCNH1, RAB34, ZCWPW2, YAP1, CCL22, PDLIM2, LSM5, CNGA2, TRUB1, IL36RN, SLC71A1, PLEC, KALRN, CDC16, NEDD4, PTPN6, POLG2, STK4, CHMP4A, GOLPH3, PTPRQ, GCNT1, LLGL1, NUP35, TRAF4, FASLG, CD19, ALDOA, HLA-DQA1, UBXN1, RELN, LPIN3, FGB, PRDX4, COXFA4L3, CELSR1, RAMP1, ITCH, NSD2, MYH6, ZNF804A, XPO1, TTC3, TMSB15A, COLEC11, LIFR, FCHO1, TTI2, LRRK2, IQGAP2, KLRK1, SERPINE3, PDCD6IP, LDLR, GGA3, CTSZ, TRIM32, MAP4K4, IL36R, TREX1, ID4, DTX1, ITPR2, NOS2, BMPR1A, CALM2, GPR3, DNM3, KCNMB2, LACTB2, FGA, RASA1, RALGAPA1, DCP1B, POSTN, PPARG, FBXW7, PTGS2, CAPN2, HLA-G, GPR18, PMAIP1, CDK13, DRC4, DST, PAF1, CACNG1, SIAH3, PTEN, SUPT6H, CTSV, IGFBP2, TNFRSF11A, INSR, PHF20, OCRL, ATP5PO, ATP13A5, SORBS3, FOXF2, PCDH19, SZT2, OGN, PHACTR4, CARNS1, CCDC22, MYH3, PIK3R1, PPP1R16B, HAP1, MYL12B, CSK, MEFV, IRF3, MBTPS2, VEGFA, TIMP2, MFNG, EPHA2, GFUS, SHROOM4, FOXC2, DUS3L, HS3ST3B1, SYNJ1, CSF3, DENND5A, SOCS1, CNBP, RXRA, RIT2, CCL2, HLA-DRB1, FIS1, DAPK2, WRN, RRM2, CBX8, HACD2, TTK, SMAD2, KCNJ16, SMAD5, DVL2, JUN, SERPIND1, TMUB1, TCF12, FYCO1, KCNC2, NLRP3, MYO15A, ULK2, HSPA1B, KLHL17, MMP14, CNOT7, UGCG, EPS15, STAT5B, CETN3, MC4R, FOXC1, KRAS, NES, SIPA1L1, TWIST1, MYLK, GTF2H2, YWHAZ, SHH, PISD, IL17A, CRTC1, GADD45G, SETD4, UGT1A1, PROX1, PDGFB, RIMKLA, RGPD4, BCR, H1-8, CIDEC, AVPR1A, TTC29, SUSD4, NUPR1, H1-4, SMARCB1, FRZB, GLYATL1, DDX60L, RAB41, SLC35D3, SLIT1, RAB29, ARL17B, KCNG1, DCTN5, CDC37, MIXL1, RHOT2, CPO, EHMT2, CLOCK, KCNK2, IL2RA, SCML1, STXBP1, SUCLG1, LTB, RAD54B, MAML3, CARTPT, FSD1, FFAR3, DLL1, NFAM1, PLA2G4F, NKX3-1, WFDC2, WNK4, TK1, BOD1L1, NCKAP1L, FKBP4, ITGB5, CNN1, RP2, RUBCN, SSTR5, CACNG5, DIP2B, SPAST, RAG2, CD47, MIA3, FOXO4, XPC, CPEB4, PPP2R5B, PIK3C3, HSPE1, ZFYVE16, NEDD4L, NMB, JAK1, STX17, CPB2, RAD21, BMP7, DAZ4, BOK, GLI2, BRAF, DDB1, CCL19, VPS4B, DNM2, NF1, FAM13B, CLU, LDHD, CALCR, GNPAT, SNAPIN, PRKCI, CAB39, HAGH, VTI1B, IL27, CTNNB1, SH3RF2, HNRNPAB, CGB7, CORO1C, CHODL, SYCP2, ZW10, NRROS, CACNA2D3, PIGR, PSEN1, IFNA17, PFKM, CYP1B1, SPINK2, TEX14, WNT5A, GRIN1, INTS1, RPL39L, USH2A, SCX, IL33, CYP11B2, CD300A, LAMC1, NOG, SEMA4G, WNK1, PRTN3, TNS3, NKX2-5, HARS1, EEF2K, SLC41A3, IL4, TMEM47, TP53TG5, TCF21, HPN, LMAN1L, UCP1, HYOU1, TACR2, POGZ, CERCAM, STX2, CLVS2, MYO1C, LILRA2, CENPK, B4GALT3, GJB4, IKBKG, PARK7, MOCS1, ZMIZ1, RORA, ZBTB7A, PLXNB1, DCSTAMP, IRAK4, MACROH2A2, FUT7, MAP1B, MIOS, TAF12, CDK7, HMGB2, CA12, NPM1, SHLD3, PRKCZ, CCDC88A, TRIAP1, CHMP1B, SLC24A1, MAP2K5, RUNX3, DROSHA, PDGFD, GBP2, PHF2, IGF2, LPAR3, PAK2, MET, KLHL2, CSF2, CRNN, LCE1F, TNFRSF1B, C9orf78, CFAP58, KBTBD13, FASTKD1, TLL2, PLK3, PYCARD, MYBBP1A, POLR2C, EIF2AK2, BTBD1, FGF2, POLQ, FMN1, EXOSC3, CTNND1, DLG3, COL12A1, CCN3, SLC38A3, KDM3B, GLG1, PABIR3, STK11, STX7, CABP7, CASP8, SWSAP1, F2R, SCG2, RASGRF1, MYOCD, SLC37A1, SLC22A7, NUP54, TLL1, NCOR2, FZD5, GCLC, CASS4, GNAI3, KNG1, KCNMA1, PNPLA4, CYP2C8, PIAS1, VPS4A, GNAI1, EFNB3, DLG5, MDFI, TERF1, YBX3, LY6E, OR2T11, CLIP1, MVB12B, C12orf57, FAM20A, CD36, DDX54, KRTAP9-1, C4BPB, CELSR3, PKP2, THBS1, MME, CAMK2B, SOX2, EEF1D, SNAP91, HSF1, SSNA1, LAT, KIAA0319, HORMAD1, GDF15, GATA4, RBM24, PRKAA1, PLA2G10, CUL4B, EIF4E2, RHBDD1, TMEM182, CDH2, COX7A2L, IFI6, CATIP, NONO, CTSK, TNC, F8A3, TTC36, UBA5, LGI4, GDNF, ZAP70, KAT2A, HSPB1, LENEP, EPB41L5, CACNA1G, FA2H, INSIG2, EPX, DOCK7, CMA1, HTR2A, GABRA2, DUSP2, GABRG1, CPT1A, CLTC, OGDH, HSP90AA1, HLA-A, CD101, TSC1, INTS3, PIP5K1C, DCAF12L2, UNC5A, GAS6, GABARAPL2, SDC1, PRSS2, CLEC7A, TIGAR, CDK16

Column: peerj-13-20467-s006.xlsx-c5_go_v2023_2_Hs_symbols-Unnamed_178
Genes (939): PPBP, CLCN7, CREB1, MPPED2, HNRNPC, RPS4Y2, CLDN1, MPHOSPH10, TEX101, SIRT1, SEMA3E, PSMD10, CAPN3, CXCL12, BACC1, DUSP16, CAPRIN1, TRIM28, PIP, PFKL, UPP2, KAT2B, LONP1, PTAFR, CYP27B1, TMEM179B, CETN1, G3BP1, RIMKLB, CCL3, PIK3CA, BMPER, FASTKD2, COASY, DAZAP1, SEMA4C, CCDC93, PLCG1, BOK, PARP16, KDM1A, DUS4L, SACK1D, TRAF2, CCND1, SHTN1, S100A12, HAUS2, B2M, PANK1, TAF2, GJB6, MYOD1, RNF14, VAV1, RAB2A, EHD2, PIK3CB, GRIN2B, TBC1D5, CYBA, CSPG4, YJEFN3, LSM6, LCE3A, CUL7, ECEL1, FGFR3, PJA2, UCHL5, COL14A1, C15orf62, TCF3, COX15, SYF2, H1-5, PRKCB, PLXNB2, JSRP1, MAPK14, BDNF, RERE, PRKCD, CFL1, EYA2, RABGEF1, LLGL2, PDGFRB, GHITM, SCN2A, EXOSC5, COL18A1, SLC6A4, SCX, IFNGR2, PPP1CC, NDEL1, TMSB4X, FST, MYH7, FCN2, FZD1, THY1, TMEM120A, GOLGA8T, FER, CUL5, WFDC3, DPF1, CHMP4B, MYOF, CD36, DDAH1, E2F3, TPTE, CDKL3, VEGFB, C5, FOXC2, GPD1L, RPP40, SUPT6H, SOCS3, DMAP1, CLEC2B, P2RY6, PAIP1, SLIT2, SLA2, GAP43, CLSPN, IFITM3, DECR2, KPNB1, DDRGK1, INSRR, ZNF580, PICK1, IRAK3, CA14, CDC20, FERMT1, EFNA5, DISC1, PRLHR, MICOS10-NBL1, CITED1, NR1D1, RAB44, KIF16B, GK2, GPT, SNX9, SERPINE1, MALT1, POLH, RUNX2, STK38, STXBP5, GLYATL1B, SLC4A10, STK17B, IL27RA, UGGT1, OGDH, NTRK1, DAB2IP, KCNH1, IRF3, LYN, SYT9, GBP5, ZER1, HNF1B, HCAR2, RYR2, GABRA5, PLA2G5, HLA-DRB3, CTSZ, CDC14A, FZD8, LTF, DRD2, ITSN2, ATP6V1B2, MAP2, CACNG2, SCRT2, BDKRB2, GRIN2C, NOL3, DCP2, PACSIN1, IFNG, PLIN5, MAP6, RCSD1, SYDE1, STXBP2, XRCC1, SHLD1, CDK16, SLC37A2, ELAVL4, TFCP2L1, GABRB2, CFAP44, GRIK3, DNM3, MEF2C, KDR, CASP9, GBGT1, LARS1, FCRL3, KIT, EHMT2, CRTC2, CHMP2A, RALGAPA2, SLC43A2, GRHL3, SLITRK3, HARS2, DLGAP1, EPHA5, CCN2, CORO1A, CCAR2, PER1, COLEC12, CREBL2, NIPBL, CDKN1B, HHEX, JUNB, SEMA5A, CSRNP1, ITPR1, DPP4, CHERP, BAX, RACK1, SPG11, NDUFA13, MRAP, PAPLN, DHX15, SCG2, KCNG2, FAM3D, SPINK13, IGF2R, RCC2, ZMPSTE24, CSK, FOXP3, CNN2, UCP2, SLC18A3, HSPA8, EXOSC3, DDR1, LRG1, FZD6, EPHB2, CACNG7, DIRAS1, LILRA4, MBL2, STON1, CHRNA4, FUT8, MEF2A, P2RY1, MTFMT, NEDD4L, HS3ST4, OTUD4, SEPTIN1, CMKLR1, BRCA1, RYR3, DYRK1A, GPR173, PRSS56, LARGE1, IL13, M6PR, GTF2H2C, LATS1, MC5R, TP53, IL26, CHD4, ZBTB16, CHCHD1, MAPRE2, CHD5, CPEB2, CBLN1, CHRND, PML, FBP1, HLA-DRB4, INCA1, NOG, GOLPH3L, GATA1, DGKZ, PIM2, CAV1, TMEM250, IL2RG, PSMA4, SIN3A, FFAR4, THADA, PRDX5, CSF1, STH, ROCK2, HGS, OXTR, EDN3, CACNA1A, EVI5, OR2G3, CASK, NLK, RPS6KA1, CYP19A1, CLEC7A, SDS, FGF12, SIPA1L3, NR1H4, IL17F, PTPN1, SLC7A1, ERCC1, RSAD2, PSMC3IP, SACM1L, DCT, B4GALT4, CA9, PTPN11, HRG, TACR3, CD19, CLN8, MAP2K6, HOXA13, CAV3, RNF121, RBM25, OSBPL9, ATP6AP2, MET, BCAP31, EPB41L4B, PPP1R17, TM9SF4, TNNI3, ITGB1BP1, KLHL20, ZSWIM4, PPARGC1A, LARS2, TSPO, RAB39A, S100P, PITX2, PTN, NADK, NLRP7, EGR2, CAP2, SLC6A14, MT-ND4, INHBB, EPHA4, SUCLG2, CALHM1, HOXB3, LAT2, CDK7, THOC7, CFDP1, PRF1, OGT, RB1CC1, BAG6, HLA-DQB1, WTAP, LCE2A, DCAF13, RAN, GRIN3B, PRKCG, FABP1, SYTL2, SOX7, ELOVL4, VPS13B, CLEC6A, MAPK3, LHX1, USP51, POLB, PRTG, LRP1, AWAT1, PDE4DIP, SLC26A5, GABRG2, FZR1, VRK2, HTR2B, FAM20C, RXRB, GIGYF2, UBE2C, CTNNB1, KDM4C, NR1I2, TAF1, UGT1A10, CSF1R, CDC42, CX3CR1, CD79B, SOD1, CNGA3, NUS1, BRCC3, CENPT, RGS14, PIN1, SPAG16, SLC35B1, TRAF1, SMARCA5, ENG, CEP290, SNCA, CENPW, FEZ1, U2AF2, TRPM7, USP53, FASLG, SMARCC1, PDE6G, CD5L, TRMT1L, COL17A1, FN1, HSP90AA1, GCNT3, CHTF8, SPG21, FOXRED2, PLEKHM2, SIGLEC6, CCL7, AUH, GCLM, PRKCE, NFAT5, PPARA, ICAM1, NOS3, KRTAP9-2, TMOD1, RMDN3, FARP2, KCNE1, FBXW7, GRIN2A, PNMT, MS4A1, APOA5, LDHA, MIB1, F2, RPTOR, GHSR, SETD5, ME1, HPGDS, EPAS1, PITRM1, FGB, PLN, USH2A, DUSP10, TNNT2, TREM2, UBE3A, TMSB15B, TRIM34, IL4R, VPS8, TNFRSF4, FMN2, CWF19L1, CPNE1, CACNA2D4, MSX1, MIF, EP300, TLL2, GBP3, JAK2, ZFP36L1, CACUL1, IHH, CABLES1, DLG4, TFAP4, SIRT4, NLRP3, FOXE3, TRUB2, CLNK, FIG4, CD109, KIF1C, IKBKG, TBXT, ROCK1, ENPEP, OPRD1, PLA2G1B, RELN, SNX18, CLCN3, BMPR2, DMPK, RAD54L, SLC51B, PTPRR, IL23R, DHCR24, HSD17B6, DHRS3, HMGN3, KCNMB3, KCNMA1, EEF1E1, LRRC8A, CYREN, PPIF, PHF6, HSPB1, H2AB1, PKD1, RASGRF2, SOX11, F2RL3, PHGDH, CCL21, DOCK7, CBLN2, KCTD12, PSEN1, CAMK2D, ZMYND8, WNT5A, FBH1, GPX1, GLI3, MILR1, SMAD3, CASP3, EPHA2, RUVBL2, SYT13, PSMD9, TTC36, NR0B1, TMOD3, SFN, EIF4E3, CABS1, SGF29, CDK5R2, SPO11, ENY2, INTS2, MOV10, SLC10A7, CNOT1, CHST2, KCNQ3, NSD2, RAB6A, COMMD1, RHBDD2, LMAN2, ITGB6, PRKACA, LTB, SATL1, FYB1, PIGO, MAPK13, LDLRAP1, SORD, DUSP22, PDGFRA, STAT6, SREBF1, STRA6, LIME1, ATP6V0C, STX3, GNAO1, PALM, PPFIA2, GSTO1, CDK19, HIP1, OR12D1, SPHK2, PCDH20, NEU3, WNT3A, NEK2, SULF1, WNT8A, IL6, NMBR, LPL, PKD2, L2HGDH, TIMP1, STX5, ITPR3, NBL1, CGA, CTSL, CASTOR1, SLX4, SMPD3, SDC1, SWAP70, COL5A1, DCAF5, LACRT, UBE2D3, FKBP4, POP7, FOXF1, CSN1S1, NOLC1, CXCL10, ZC3H12A, PLS1, ENDOV, DSCAML1, IRF5, HNRNPU, HMGB1, SAMSN1, SERPINB3, WAPL, WNK2, NFASC, SOD2, CACNB1, SLC22A8, PRKAR1A, CNPY4, OR2T12, SYVN1, DEFB118, ITM2B, IRF1, DUSP21, FAM161B, NRP1, CLRN1, CCNO, CCNA2, CCP110, SASS6, CD74, GAREM1, PRKN, SPP1, ELOVL1, STX1A, FLT3, CECR2, RPP38, GRIA1, OR2Z1, POLR2D, NELL1, PTCD2, CMA1, CCNT2, SLC39A8, DAG1, CPE, EFHC2, CHRNB1, PIAS3, TYRP1, NHERF1, MKKS, PTPRC, CYTH1, SERPINF1, TCF7L2, GH1, MFHAS1, CEBPB, TTK, NTN1, BCR, PPP3CB, SNTA1, CD55, MEN1, CLIP2, EIF2A, FOXN4, TRIM40, TSKU, ARL2, XIAP, GFRA3, IARS1, SAMD12, IL12B, PRCP, GABARAP, CNOT8, LEP, CCL23, LCA5, B3GALT2, SCN1B, MYCBP2, GPLD1, MX1, RFT1, SLC24A2, CFAP65, CWH43, PCBD1, TTLL3, FGF23, EDNRB, CDH8, NCKAP1L, PTH, KRT19, SENP6, NDP, DR1, OSBPL5, HACD3, SH3BP4, GAPDH, CALM3, MTM1, CSF2, STX1B, GRSF1, MISP, CPSF4, POSTN, RORC, ZNF609, DAPK3, KDM6B, STC1, SYCE3, VPS4A, KRT74, TNF, POLA1, NEK10, GJA3, MARK1, STARD13, TLR9, NLE1, IFIT1, TFRC, NUP85, DEF8, VSIR, PPP2CB, ALDOB, CIAO3, CD63, IL4I1, TRIAP1, CDKN1A, CTRL, MAD1L1, SPN, KNSTRN, CNIH3, EVX1, HTT, ZFAND2B, CD47, HLA-DQA2, HVCN1, PARK7, PIGA, EIF3H, MAIP1, HNF1A, CYB561A3, GATA6, CX3CL1, DLL4, SNAI3, WNT7A, PAK1, ATP1A1, CALCR, CD300LF, FGF1, UFL1, CLASP1, HAX1, NF1, STMN2, NNAT, GCNT2, CYP2C9, SCML2, NUP58, SOX9, OR2B3, DDX55, NEUROD1, PINK1, SLITRK1, TRIM32, EIF2AK4, XRCC5, ZFYVE19, SH3RF3, F3, DVL1, DNAJA1, BTBD2, MYL9, PTPN23, SPEF1, SVEP1, FFAR2, TST, SEMA4B, TNKS, SEPTIN7, KCNB1, SLC45A1, INTS7, WASF1, IL4, NDUFB5, SIK1, MYH6, ZC3H10, PRAF2, LRP2, DUSP4, B4GALNT4, SCNN1B, XPO1, IGFBP5, KCNJ18, SYT11, TMPRSS6, ERBB2, KDELR3, SRC, SNX30, CEMIP2, PAF1, F2RL1, TNFSF11, SIRT7, CCL19, RGR, HIF1A, SNTB1, MACF1, N4BP1, GHRL, HLA-DOA, HLA-DMA, HASPIN, IFNA2, PREPL, OTOR, CNBP, TRIM46, GP1BB, LHX6, NIBAN1, MMP17, CCN4, CALM1, GNAI3, RGPD5, DISP3, CDY1B, IL2, GLI2, CYP17A1, ELOC, GPR183, PTDSS1, HYAL1, KMT5B, ELN, HYAL3, C8G, EMC3, SMAD2, CHRNA3, ZBTB18, NUP42, BIRC3, KLK10, CUL9
